Paper: PMC3672751 (part 1 of 2)
Source: Rummagene, which extracts columns of genes from supplementary tables. Genes are given as human symbols even where the study used another organism, and not in the table's order.

Column: bcr3403-S7.XLS-Tumour_associated_gene_clusters-Five_embryonic_gene_clusters_found_activated_in_breast_cancers_in_UNC-337_dataset
Caption: also compared the embryonic mammary epithelial signature with two additional breast cancer datasets, the UNC33**7**  Additional file 7Embryonic genes found activated and repressed in basal-like, HER2+, luminal or normal breast cancer subtypes in UNC337 data set. Functional-analysis clustering lists the category of gene set (CC, cellular location; BP, biologic process; MF, molecular function); term (specific gene ontology (GO) with GO number); count (number of genes enriching term); % (percentage of total of genes that belong to category enriched by analyzed gene set); P value (enrichment of gene set); genes (list of genes enriching gene set by Affymetrix ID); Bonferroni; Benjamini, and FDR (false discovery rate) for functional annotation clustering of genes expressed in tumor-associated gene modules defined by cluster analysis  Click here for file
Genes (25): ADPRH ANKRD6 BNC2 C1orf54 CD247 CD83 CYRIA EIF4EBP2 EMX2 FLRT2 GGTA1 GNAI1 HIF1A LAMC1 LGI2 MEIS2 PLAGL1 PTPRO RAB8B RARRES2 SGCE ST8SIA4 TEAD1 TGFBR1 VCAN

Column: bcr3403-S7.XLS-Tumour_associated_gene_clusters-Unnamed_2
Genes (20): AAGAB APBB2 ASTN2 BAZ2A BCL2 CLSTN2 DACH1 GOLGA1 IGF1R IL6ST LYPD6 LYPD6B MAGED2 NPNT PAGR1 RTN4RL1 SALL2 SLC39A6 SLC7A2 SLITRK6

Column: bcr3403-S7.XLS-Tumour_associated_gene_clusters-Unnamed_4
Genes (11): ASPM CDC25C CENPE CENPF KIF11 KIF20A KIF23 MCM3 STMN1 TPX2 TRIP13

Column: bcr3403-S7.XLS-Tumour_associated_gene_clusters-Unnamed_6
Genes (26): ATL3 B3GNT5 BCL11A CCNY CDCA2 CHST11 CORO1C ELAVL2 GART GRHL3 KPNA4 NOPCHAP1 PCDH8 PCDHB11 PLCB4 PROX1 PSMD11 PTDSS1 SCAI SOX11 TMEM38A TMSB10 TTC9C UCHL1 VSNL1 WNT6

Column: bcr3403-S7.XLS-Tumour_associated_gene_clusters-Unnamed_8
Genes (9): ADD1 ADH1C CCDC3 CDKN1C GPC3 HSPA12B IGF2 PHYKPL POLR2A

Column: bcr3403-S15.XLS-overlap_with_37_gene_signature-tumour-associated_embryonic_epithelial_genes_from_37-gene_signature_also_found_in_mammary_mesenchymal_signature; bcr3403-S15.XLS-Sheet2-Mesenchymal_genes_in_37-gene_non-proliferative_epithelial_signature
Caption: and could be considered candidate regulators of EMT in breast cancers (see Additional file **15**)  Additional file 15Embryonic mesenchymal genes activated in mouse Brca1-/- tumors and basal-like breast cancers. These are from at least two of four datasets examined and Multivariate Cox Proportional Hazard Regression analysis of 172-gene uniquely mesenchymal signature  Click here for file
Genes (25): ATL3 B3GNT5 BCL11A CDCA2 CHST2 CORO1C DNM1L DNMT3A EPHA4 GPC2 HDGF IGF2BP3 JMJD4 KIF20A PROX1 PTDSS1 RPS6KA3 SLC16A13 SOX11 TCF7L2 TMEM38A TMOD1 TRIB2 TTC9C UCHL1

Column: bcr3403-S15.XLS-Natrajan_tumours-Five_embryonic_gene_clusters_found_activated_in_breast_cancers_in_Natrajan_dataset
Genes (20): BCL11B C1QB C1orf54 CCND2 CD38 CD40 CORO1A FLI1 GIMAP4 GNG2 GNGT2 IFI16 LAPTM5 NRROS RASGRP3 SEMA3A SH3KBP1 TM6SF1 TMEM255A TYROBP

Column: bcr3403-S15.XLS-Natrajan_tumours-Unnamed_2
Genes (16): ARHGEF11 ASPM CDCA2 CENPE CENPF DNM1L FIRRM HDGF JMJD4 KIF20A KIF23 KNL1 LIN9 MCM3 RAD51AP1 TPX2

Column: bcr3403-S15.XLS-Natrajan_tumours-Unnamed_4
Genes (51): AFF2 ASB7 ASCC3 CDV3 CLCN5 CPA2 CRABP1 DMRT2 EDRF1 EIF4EBP2 ELAVL2 HAPLN1 HBE1 HDAC2 HDLBP IRF2BP2 KCNE3 KLF14 KLHL24 MEF2A NFYA NGFR PCBP3 PDE8A PFN2 PJA1 PLEKHA5 PROX1 PRR11 PTK2 QKI RLF SDCCAG8 SH3GL3 SMARCA2 SMARCC1 SNN SRD5A2 ST6GALNAC5 STMN4 SUPT16H SYNCRIP TAF2 TCF7L2 TMEFF1 TMEM100 TTC21B UBQLN2 WDR33 ZDHHC15 ZIK1

Column: bcr3403-S15.XLS-Natrajan_tumours-Unnamed_6
Genes (48): ARID5B B3GNT5 B4GALT5 BAK1 BCL11A CHST2 CORO1C DKK1 DNMT3A FABP7 FSCN1 GMDS GNB4 GPC2 HSPA14 IGF2BP3 KIF1B KPNA4 LRRN1 MAP1B MCM10 NFAT5 NFIB NRP2 PAQR8 PCDH17 PEG10 PEG3 PGM2L1 PLAGL1 PPP3R1 PTDSS1 R3HDM1 RNF24 RPS6KA3 SACS SINHCAF SLC16A13 SOS1 SOX11 SUV39H2 TMEM38A TMOD1 TMSB10 TRAM2 TRIM59 TUBB3 UCHL1

Column: bcr3403-S15.XLS-Natrajan_tumours-Unnamed_8
Genes (74): ADPRH AKT2 ALAS2 ALX3 AMOT APCDD1 ARMC9 BAZ1B BRD4 CAMK2A CCDC28B CDKN1C CREB5 CRKL CSNK2A1 DGCR8 DHX38 DLK1 DNER DNM2 DPYSL2 DPYSL4 EIF4G1 EPHA4 ERG EWSR1 EXTL3 GARRE1 GRB10 HIF3A IGSF10 KBTBD11 KLF12 LAMC1 LIMK1 LOXL2 LSS MRC2 MYDGF MYH3 NARF NCAM1 NEXMIF NF2 NPR3 PHETA2 PITX2 PPP1R9A PRRC2A PTPRD RAB23 RAB6B SCAF4 SEMA5B SETDB1 SETX SF3A3 SGCE SHOX2 SLC35F1 SMG6 SP5 SUPT20H TAF15 TLK1 TRIB2 TUG1 TWIST2 UBTF ZBED3 ZNF292 ZNF334 ZNF358 ZNF618

Column: bcr3403-S15.XLS-UNC337_tumours-Four_embryonic_gene_clusters_found_activated_in_breast_cancers_in_UNC-337_dataset
Genes (47): ADGRA2 ADPRH ANGPTL1 ARAP3 BNC2 C1orf54 CD248 CD93 CDH5 CLDN5 CLEC14A COL14A1 DAB2 DLC1 EBF1 EMX2 ERG F13A1 FGF7 FLI1 FLRT2 GGTA1 HOXD8 HSPA12B IFI16 IGF1 KANK2 KCNJ8 LAMA4 LAMC1 LDB2 LYVE1 MAP1B MEIS2 MYCT1 NDN OGN OLFML1 PDGFRB PID1 PLAGL1 RUNX1T1 SHOX2 TCF4 TLL1 TWIST1 ZEB2

Column: bcr3403-S15.XLS-UNC337_tumours-Unnamed_2
Genes (49): ABCA1 ACTC1 AHCYL1 AKT3 APCDD1 C1QB C5AR1 CBLN4 CEP68 CFAP97 CNRIP1 DISP1 EBF3 EDNRA EIF4EBP2 EPHA3 FIBIN GIMAP4 GNGT2 GREM1 KCND2 KCNE3 LNPEP LRRC17 MEOX2 MEST MGARP MOB1A MSRB3 NEGR1 OSR2 PCDH12 PDGFRA PRKACB RAB31 RAMP2 RASGRP3 RHOBTB3 SETX SGCE SKIDA1 SMOC2 TEAD1 TM6SF1 TMEM119 TMOD1 TSHZ3 TYROBP UBC

Column: bcr3403-S15.XLS-UNC337_tumours-Unnamed_4
Genes (31): ADAM12 AMMECR1 ARMC9 ASB7 ASCC3 CRKL ENAH FANCI FZD2 GCC2 KIF26B LAPTM5 LIMCH1 LIMK1 LOXL2 MYDGF NDUFAF2 NEDD4 NID2 NPR3 PCDH17 PDE8A PITX2 PTPRD RAB8B SGCD TGFBI TGFBR1 TMOD2 TRIM59 VCAN

Column: bcr3403-S15.XLS-UNC337_tumours-Unnamed_6
Genes (104): ABCF2 ACD ASPM ATL3 AURKA B3GNT5 BAK1 BAZ1B BCL11A BCL11B BRCA1 CALB1 CCDC28B CCDC59 CDC25C CDCA2 CENPE CENPF CLCN5 CORO1C CRABP1 CSNK2A1 DDX25 DDX3Y DGCR8 DHX38 DNMT3A DROSHA ELAVL2 EWSR1 FABP7 FANCG FIRRM FSCN1 GID4 GINS2 GJC1 GMDS GNB4 GPC2 GRB10 GTF3C4 HDAC2 HECW2 HMMR HSPA14 IGF2BP1 IGF2BP3 INTS8 KDM5D KIF11 KIF1B KIF20A KIF20B KIF23 KNL1 KPNA4 MCM10 MCM3 NARF NASP NCAPG NDC80 NOL9 NOPCHAP1 NRP2 ORC2 PAQR8 PFN2 PRRC2A PTDSS1 R3HDM1 RAB23 RAB6B RAD51AP1 RLF RLIM RNF24 RRM1 SACS SART3 SCAF4 SINHCAF SIRAL1 SKP2 SMARCD2 SMC2 SMC4 SMC6 SNN SOX11 SUV39H2 TCERG1 TGS1 TMEFF1 TMEM38A TMSB10 TPX2 TRIP13 TTC9C TUBB3 UCHL1 XRCC3 ZNF286A

Column: bcr3403-S15.XLS-UNC337_tumours-Unnamed_8
Genes (287): ABLIM3 ACACA ADAM19 ADAMTSL1 ADD1 AFF2 AGTR2 AHSP ALAS2 ALX3 AMOT ANP32A APLNR ARHGAP19 ARHGEF11 ASB4 ASXL1 ATIC AXIN2 B3GALT1 B4GALT5 BCL6B BCLAF1 BLTP3A BPTF BRD4 C1QTNF7 CACNG8 CAMK2A CBX5 CCND2 CCNY CD247 CD2AP CD38 CD40 CDK5RAP2 CDKN1B CDKN1C CDON CDV3 CHD6 CHD8 CHLSN CHST2 COL26A1 COPRS CORO1A CPA2 CTNNA2 CUX2 CWF19L1 DKK1 DLK1 DMRT2 DNAAF10 DNER DNM2 DOC2A DPYSL2 DPYSL4 ECPAS EDRF1 EFNB2 EHD2 EIF4G1 ELK3 EPHA4 ERI2 EXTL3 FAM193A FBXL7 FGF18 FHIP2B FLRT1 FLT4 FNDC5 FOXO3 FOXP2 FTO GABPB2 GABRA4 GAD2 GAP43 GARRE1 GBF1 GDF10 GEMIN5 GLIPR2 GNG2 GPC3 GPR88 GTF2I GTF3C1 H1-4 H3C4 HAPLN1 HBA2 HBE1 HBG1 HBZ HDGF HDLBP HERC2 HIF3A HIP1 HMGA2 HNRNPC HNRNPR HOXA10 HOXA9 HOXB5 HOXC10 HOXC5 HOXC8 HOXD9 HPGD HS6ST2 HSD3B1 IGF2 IGFBP5 IGSF10 INSR INTS5 JMJD4 KCNA5 KDM5C KERA KIAA0586 KIF22 KIF26A KLF12 KLF14 KLHL4 LBH LEF1 LHX9 LIN7A LIN9 LPAR4 LSS MAB21L1 MAP3K20 MASP2 MED13 MEF2A MEGF10 MGAT3 MLEC MMAB MMP16 MRC2 MYH3 N4BP2 NCAM1 NEFL NF2 NFAT5 NFATC4 NFIA NFIB NGFR NNAT NR2F1 NRP1 NUP188 NYNRIN OLFM1 OTUB2 PA2G4 PABPC4L PAGR1 PBX2 PCBP3 PCDH10 PCDH19 PCDHB15 PDE7B PEG10 PEG3 PELI2 PF4 PHF2 PHF8 PNN POLR3B POU3F3 PPP3R1 PPP6R2 PREX2 PRICKLE3 PRND PROKR1 PROX1 PRPF6 PRR11 PRRX1 PTH1R PTK2 QKI RAPGEF3 RBM12 RBM12B RBM5 RBSN RHOBTB1 RNF144A RNF168 RPRD2 RPS6KA3 RUFY2 SCAI SCD SELENOW SEMA3A SEMA5A SETD5 SETDB1 SF3A3 SF3B5 SH3GL3 SH3KBP1 SLC16A13 SLC1A4 SLC4A1 SMARCA2 SMARCC1 SMG1 SMG6 SNCA SOS1 SP5 SRD5A2 SRP54 ST6GALNAC3 ST6GALNAC5 STMN4 SUPT16H TAF1 TAF15 TBC1D15 TBX15 TBX4 TBX5 TCF7L2 TEK THOC1 THRAP3 TMEFF2 TMEM100 TNFRSF19 TNKS TNNT1 TNRC18 TRAM1L1 TRAM2 TRHDE TRIB2 TRIM44 TRIO TRUB2 TTC21B TULP4 TWIST2 UBTF USP11 USP29 UTRN VPS13B WBP11 WDR33 YWHAG ZBED3 ZC3H13 ZFHX3 ZHX3 ZKSCAN1 ZNF157 ZNF292 ZNF334 ZNF354C ZNF358 ZNF518B ZNF606 ZNF770 ZNF775 ZSCAN21

Column: bcr3403-S15.XLS-NKI295_tumours-Four_embryonic_gene_clusters_found_activated_in_breast_cancers_in_NKI-295_dataset
Genes (59): ASPM ATL3 AURKA B3GNT5 BAK1 BCL11A BCL11B C1QB CD247 CD40 CDC25C CDCA2 CENPE CORO1A CRABP1 DNM1L DNMT3A FABP7 FIRRM GINS2 GNGT2 HDAC2 HDGF HMMR HSPA14 IGF2BP3 INTS8 JMJD4 KIF11 KIF20A KIF23 KNL1 KPNA4 LIN9 MCM10 MCM3 NARF NASP NDC80 NF2 PRR11 PTDSS1 RAD51AP1 RLIM SINHCAF SMC2 SMC4 SNN SOX11 SUV39H2 SYNCRIP TAF2 TMEM167A TMSB10 TPX2 TRIP13 TTC9C TYROBP ZNF286A

Column: bcr3403-S15.XLS-NKI295_tumours-Unnamed_2
Genes (43): ACD ADPRH B4GALT5 CD38 CDON CTNNA2 DHX38 DKK1 DNM2 DROSHA ELAVL2 EWSR1 FANCG FKBP15 FKBP3 FRRS1L GBF1 GID4 GJC1 GSPT1 HAPLN1 HDLBP INTS5 KCNE3 KIF22 LIMK1 LNPEP NCAM1 NF2 NPR3 NUP188 PFN2 RNF24 SART3 SCAF4 SCD TIAL1 TNKS TNKS2 TUBB3 UCHL1 USP11 ZNF618

Column: bcr3403-S15.XLS-NKI295_tumours-Unnamed_4
Genes (31): ADAM19 CHST2 CORO1C DPYSL4 EPHA4 FAM135A FSCN1 GIMAP4 GJC1 GLIPR2 GNB4 IFI16 KIF1B LAPTM5 LBH MRC1 NFIB PAQR8 PDGFRA PLAGL1 RAB8B RASGRP3 RPS6KA3 SH3KBP1 SYNCRIP TGFBI TGFBR1 TMEFF1 TMOD1 TRIM59 ZNF518B

Column: bcr3403-S15.XLS-NKI295_tumours-Unnamed_6
Genes (44): ABCA1 AKT2 AKT3 ARID5B BPTF C1orf54 CCNY CREB5 DPYSL2 EBF1 EMX2 ENAH FGF7 FLI1 FOXO3 GGTA1 GREM1 KLHL20 LIMCH1 MAP1B MEF2A MOB1A NAP1L2 NFAT5 NRP2 PCDH17 PGM2L1 PJA1 RAB23 SACS SETX SGCE SMARCA2 SOS1 TCF7L2 TGFBR1 TMEM200A TRIB2 TRPM7 USP9X UTRN ZEB2 ZNF248 ZNF334

Column: bcr3403-S15.XLS-up_in_4_datasets-Genes_upregulated_in_basal_tumours_in_3_human_breast_cancer_and_mouse_Brca1-_-_datasets; bcr3403-S15.XLS-Sheet1-Common_elements_in_Brca1_Nat_UNC_and_NKI
Genes (28): BCL11B C1QB CD38 CD40 CORO1A CRABP1 DNMT3A DPYSL4 ELAVL2 EPHA4 FABP7 FLI1 GIMAP4 GNB4 GNGT2 HAPLN1 IGF2BP3 KCNE3 KIF1B LAPTM5 NCAM1 NRP2 PAQR8 PCDH17 RASGRP3 SOX11 TUBB3 TYROBP

Column: bcr3403-S15.XLS-up_in_2_datasets-Genes_upregulated_in_basal_tumours_in_at_least_2_datasets
Genes (244): ABCA1 ACD ADAM19 ADPRH AFF2 AKT2 AKT3 ALAS2 ALX3 AMOT APCDD1 ARHGEF11 ARID5B ARMC9 ASB7 ASCC3 ASPM ATL3 AURKA B3GNT5 B4GALT5 BAK1 BAZ1B BCL11A BCL11B BPTF BRD4 C1QB C1orf54 CAMK2A CCDC28B CCND2 CCNY CD247 CD38 CD40 CDC25C CDCA2 CDKN1C CDON CDV3 CENPE CENPF CHST2 CLCN5 CORO1A CORO1C CPA2 CRABP1 CREB5 CRKL CSNK2A1 CTNNA2 DGCR8 DHX38 DKK1 DLK1 DMRT2 DNER DNM1L DNM2 DNMT3A DPYSL2 DPYSL4 DROSHA EBF1 EDRF1 EIF4EBP2 EIF4G1 ELAVL2 EMX2 ENAH EPHA4 ERG EWSR1 EXTL3 FABP7 FANCG FGF7 FIRRM FLI1 FOXO3 FSCN1 GARRE1 GBF1 GGTA1 GID4 GIMAP4 GINS2 GJC1 GLIPR2 GMDS GNB4 GNG2 GNGT2 GPC2 GRB10 GREM1 HAPLN1 HBE1 HDAC2 HDGF HDLBP HIF3A HMMR HSPA14 IFI16 IGF2BP3 IGSF10 INTS5 INTS8 JMJD4 KCNE3 KIF11 KIF1B KIF20A KIF22 KIF23 KLF12 KLF14 KNL1 KPNA4 LAMC1 LAPTM5 LBH LIMCH1 LIMK1 LIN9 LNPEP LOXL2 LSS MAP1B MCM10 MCM3 MEF2A MOB1A MRC2 MYDGF MYH3 NARF NASP NCAM1 NDC80 NF2 NFAT5 NFIB NGFR NPR3 NRP2 NUP188 PAQR8 PCBP3 PCDH17 PDE8A PDGFRA PEG10 PEG3 PFN2 PGM2L1 PITX2 PJA1 PLAGL1 PPP3R1 PROX1 PRR11 PRRC2A PTDSS1 PTK2 PTPRD QKI R3HDM1 RAB23 RAB6B RAB8B RAD51AP1 RASGRP3 RLF RLIM RNF24 RPS6KA3 SACS SART3 SCAF4 SCD SEMA3A SETDB1 SETX SF3A3 SGCE SH3GL3 SH3KBP1 SHOX2 SINHCAF SLC16A13 SMARCA2 SMARCC1 SMC2 SMC4 SMG6 SNN SOS1 SOX11 SP5 SRD5A2 ST6GALNAC5 STMN4 SUPT16H SUV39H2 SYNCRIP TAF15 TAF2 TCF7L2 TGFBI TGFBR1 TM6SF1 TMEFF1 TMEM100 TMEM38A TMOD1 TMSB10 TNKS TPX2 TRAM2 TRIB2 TRIM59 TRIP13 TTC21B TTC9C TUBB3 TWIST2 TYROBP UBTF UCHL1 USP11 UTRN WDR33 ZBED3 ZEB2 ZNF286A ZNF292 ZNF334 ZNF358 ZNF518B ZNF618

Column: bcr3403-S15.XLS-up_in_2_datasets-Unnamed_6
Genes (171): ABLIM3 ACTC1 ADAM12 ADAM19 ADAMTSL1 ADGRA2 AFF2 AGTR2 ALAS2 ALX3 ANGPTL1 APCDD1 APLNR ARID5B ASB4 AXIN2 B3GALT1 BCL11B BCL6B C1QB C1QTNF7 C5AR1 CACNG8 CAMK2A CBLN4 CD248 CD38 CD40 CD93 CDH5 CDON CLDN5 CNRIP1 CORO1A CRABP1 CREB5 CRKL CTNNA2 CUX2 DMRT2 DNMT3A DPYSL4 EBF1 EBF3 EDNRA EFNB2 ELAVL2 ENAH EPHA3 EPHA4 ERG F13A1 FABP7 FGF18 FGF7 FLI1 FLRT2 FLT4 FNDC5 FOXP2 GABRA4 GAP43 GDF10 GIMAP4 GJC1 GLIPR2 GNB4 GNG2 GNGT2 GPR88 HAPLN1 HECW2 HOXA10 HOXB5 HOXD8 HOXD9 HPGD HSPA12B IGF2 IGF2BP3 KCNA5 KCND2 KCNE3 KCNJ8 KERA KIF1B KIF26A KIF26B KLF12 KLF14 KLHL4 LAMA4 LAPTM5 LDB2 LEF1 LHX9 LIN7A LOXL2 LPAR4 LRRC17 LRRN1 LYVE1 MAB21L1 MEGF10 MEIS2 MEOX2 MEST MGAT3 MRC1 MRC2 MYCT1 MYH3 NAP1L2 NCAM1 NFIA NID2 NR2F1 NRP2 OGN OLFML1 OSR2 PAQR8 PCBP3 PCDH10 PCDH12 PCDH17 PCDH19 PDE7B PDE8A PDGFRA PDGFRB PELI2 PF4 PITX2 PRND PROKR1 PROX1 PRRX1 PTPRD RAPGEF3 RASGRP3 RHOBTB1 RUNX1T1 SEMA5A SGCD SH3GL3 SHOX2 SLC16A13 SLC35F1 SLC4A1 SMOC2 SNCA SOX11 SP5 ST6GALNAC5 STMN4 TBC1D15 TBX15 TBX4 TEK TGFBI TLL1 TMEFF2 TMOD2 TNNT1 TUBB3 TYROBP ZC3H13 ZDHHC15 ZEB2 ZFHX3

Column: bcr3403-S15.XLS-up_2_unique_to_mesenchyme-Genes_upregulated_in_basal_tumours_in_at_least_2_datasets_unique_to_mesenchymal_signature
Genes (171): ABLIM3 ACTC1 ADAM12 ADAM19 ADGRA2 AFF2 AGTR2 AKT2 AKT3 ALAS2 ALX3 ANGPTL1 APLNR ARMC9 ASB4 AURKA B3GALT1 BCL6B C1QB C1QTNF7 C5AR1 CACNG8 CAMK2A CBLN4 CD248 CD38 CD40 CD93 CDH5 CDON CLCN5 CLDN5 CNRIP1 CORO1A CRABP1 CREB5 CTNNA2 DKK1 DLK1 DMRT2 DNER DPYSL4 EBF1 EBF3 EDNRA ERG F13A1 FABP7 FGF18 FGF7 FLI1 FLT4 FNDC5 FOXP2 GABRA4 GAP43 GARRE1 GDF10 GIMAP4 GINS2 GJC1 GLIPR2 GMDS GNB4 GNGT2 GPR88 HAPLN1 HBE1 HDAC2 HECW2 HMMR HOXA10 HOXD8 HPGD IFI16 KCNA5 KCND2 KCNE3 KCNJ8 KERA KIF1B KIF26A KIF26B KLF12 KLF14 KLHL4 KNL1 LAMA4 LAPTM5 LDB2 LHX9 LIMCH1 LOXL2 LRRC17 LRRN1 LSS LYVE1 MAB21L1 MCM10 MEGF10 MEOX2 MGAT3 MRC1 MRC2 MYCT1 MYH3 NAP1L2 NCAM1 NDC80 NFIB NID2 NPR3 NR2F1 NRP2 OGN OLFML1 OSR2 PAQR8 PCBP3 PCDH10 PCDH12 PCDH17 PCDH19 PDE7B PDE8A PDGFRA PDGFRB PF4 PITX2 PJA1 PRND PROKR1 PRR11 QKI RAB6B RAD51AP1 RAPGEF3 RASGRP3 RHOBTB1 RNF24 RUNX1T1 SACS SEMA5A SGCD SH3GL3 SHOX2 SLC35F1 SLC4A1 SMARCA2 SNCA SP5 SRD5A2 ST6GALNAC5 STMN4 TBX15 TBX4 TEK TGFBI TLL1 TM6SF1 TMEFF2 TMEM100 TMOD2 TNNT1 TRAM2 TUBB3 TWIST2 TYROBP ZEB2 ZNF286A ZNF334

Column: bcr3403-S15.XLS-Sheet1-BCL11B
Genes (26): C1QB CD38 CD40 CORO1A CRABP1 DNMT3A DPYSL4 ELAVL2 EPHA4 FABP7 FLI1 GIMAP4 GNB4 GNGT2 HAPLN1 IGF2BP3 KCNE3 KIF1B LAPTM5 NCAM1 NRP2 PAQR8 PCDH17 RASGRP3 SOX11 TUBB3

Column: bcr3403-S15.XLS-Sheet1-Unnamed_5
Genes (347): ABCA1 ABLIM3 ACD ACTC1 ADAM12 ADAM19 ADAMTSL1 ADGRA2 ADPRH AFF2 AGTR2 AKT2 AKT3 ALAS2 ALX3 AMOT ANGPTL1 APCDD1 APLNR ARHGEF11 ARMC9 ASB4 ASB7 ASCC3 ASPM ATL3 AURKA AXIN2 B3GALT1 B3GNT5 B4GALT5 BAK1 BAZ1B BCL11A BCL11B BCL6B BPTF BRD4 C1QB C1QTNF7 C1orf54 C5AR1 CACNG8 CAMK2A CBLN4 CCDC28B CCND2 CCNY CD247 CD248 CD38 CD40 CD93 CDC25C CDCA2 CDH5 CDKN1C CDON CDV3 CENPE CENPF CHST2 CLCN5 CLDN5 CNRIP1 CORO1A CORO1C CPA2 CRABP1 CRKL CSNK2A1 CTNNA2 CUX2 DGCR8 DHX38 DKK1 DLK1 DMRT2 DNER DNM1L DNM2 DNMT3A DPYSL2 DPYSL4 DROSHA EBF1 EBF3 EDNRA EDRF1 EFNB2 EIF4EBP2 EIF4G1 ELAVL2 EMX2 ENAH EPHA3 EPHA4 ERG EWSR1 EXTL3 F13A1 FABP7 FANCG FGF18 FGF7 FIRRM FLI1 FLRT2 FLT4 FNDC5 FOXO3 FOXP2 FSCN1 GABRA4 GAP43 GARRE1 GBF1 GDF10 GGTA1 GID4 GIMAP4 GINS2 GJC1 GLIPR2 GMDS GNB4 GNG2 GNGT2 GPC2 GPR88 GRB10 GREM1 HAPLN1 HBE1 HDAC2 HDGF HDLBP HECW2 HIF3A HMMR HOXA10 HOXB5 HOXD8 HOXD9 HPGD HSPA12B HSPA14 IFI16 IGF2 IGF2BP3 IGSF10 INTS5 INTS8 JMJD4 KCNA5 KCND2 KCNE3 KCNJ8 KERA KIF11 KIF1B KIF20A KIF22 KIF23 KIF26A KIF26B KLF12 KLF14 KLHL4 KNL1 KPNA4 LAMA4 LAMC1 LAPTM5 LBH LDB2 LEF1 LHX9 LIMCH1 LIMK1 LIN7A LIN9 LNPEP LOXL2 LPAR4 LRRC17 LRRN1 LSS LYVE1 MAB21L1 MAP1B MCM10 MCM3 MEF2A MEGF10 MEIS2 MEOX2 MEST MGAT3 MOB1A MRC1 MRC2 MYCT1 MYDGF MYH3 NAP1L2 NARF NASP NCAM1 NDC80 NF2 NFAT5 NFIA NFIB NGFR NID2 NPR3 NR2F1 NRP2 NUP188 OGN OLFML1 OSR2 PAQR8 PCBP3 PCDH10 PCDH12 PCDH17 PCDH19 PDE7B PDE8A PDGFRA PDGFRB PEG10 PEG3 PELI2 PF4 PFN2 PGM2L1 PITX2 PJA1 PLAGL1 PPP3R1 PRND PROKR1 PROX1 PRR11 PRRC2A PRRX1 PTDSS1 PTK2 PTPRD QKI R3HDM1 RAB23 RAB6B RAB8B RAD51AP1 RAPGEF3 RASGRP3 RHOBTB1 RLF RLIM RNF24 RPS6KA3 RUNX1T1 SACS SART3 SCAF4 SCD SEMA3A SEMA5A SETDB1 SETX SF3A3 SGCD SGCE SH3GL3 SH3KBP1 SHOX2 SINHCAF SLC16A13 SLC35F1 SLC4A1 SMARCA2 SMARCC1 SMC2 SMC4 SMG6 SMOC2 SNCA SNN SOS1 SOX11 SP5 SRD5A2 ST6GALNAC5 STMN4 SUPT16H SUV39H2 SYNCRIP TAF15 TAF2 TBC1D15 TBX15 TBX4 TCF7L2 TEK TGFBI TGFBR1 TLL1 TM6SF1 TMEFF1 TMEFF2 TMEM100 TMEM38A TMOD1 TMOD2 TMSB10 TNKS TNNT1 TPX2 TRAM2 TRIB2 TRIM59 TRIP13 TTC21B TTC9C TUBB3 TWIST2 TYROBP UBTF UCHL1 USP11 UTRN WDR33 ZBED3 ZC3H13 ZDHHC15 ZEB2 ZFHX3 ZNF286A ZNF292 ZNF334 ZNF358 ZNF518B ZNF618

Column: bcr3403-S15.XLS-Sheet1-Common_elements_in_Nat_and_UNC
Genes (61): AMOT ARHGEF11 ARMC9 ASB7 ASCC3 BAZ1B BRD4 CCDC28B CCND2 CDKN1C CDV3 CENPF CLCN5 CPA2 CSNK2A1 DGCR8 DLK1 DNER EDRF1 EIF4EBP2 EIF4G1 EXTL3 GARRE1 GMDS GPC2 GRB10 HBE1 HIF3A IGSF10 LAMC1 LSS MYDGF NGFR PEG10 PEG3 PPP3R1 PRRC2A PTK2 QKI R3HDM1 RAB6B RLF SEMA3A SETDB1 SF3A3 SMARCC1 SMG6 SRD5A2 SUPT16H TAF15 TM6SF1 TMEM100 TMEM38A TRAM2 TTC21B TWIST2 UBTF WDR33 ZBED3 ZNF292 ZNF358

Column: bcr3403-S15.XLS-Sheet1-Common_elements_in_UNC_and_NKI
Genes (44): ABCA1 ACD AKT3 ATL3 AURKA BPTF CCNY CD247 CDC25C DROSHA EMX2 FANCG FOXO3 GBF1 GGTA1 GID4 GINS2 GREM1 HMMR INTS5 INTS8 KIF11 KIF22 LBH LIMCH1 LNPEP MOB1A NASP NDC80 NUP188 RAB8B RLIM SART3 SCD SMC2 SMC4 TGFBR1 TNKS TRIP13 TTC9C USP11 UTRN ZNF286A ZNF518B

Column: bcr3403-S15.XLS-Sheet1-Common_elements_in_Brca1_Nat_and_UNC
Genes (25): AFF2 ALAS2 ALX3 APCDD1 CAMK2A CRKL DMRT2 ERG GNG2 KLF12 KLF14 LOXL2 MRC2 MYH3 PCBP3 PDE8A PITX2 PROX1 PTPRD SH3GL3 SHOX2 SLC16A13 SP5 ST6GALNAC5 STMN4

Column: bcr3403-S15.XLS-Sheet1-Common_elements_in_Nat_UNC_and_NKI
Genes (66): ADPRH ASPM B3GNT5 B4GALT5 BAK1 BCL11A C1orf54 CDCA2 CENPE CHST2 CORO1C DHX38 DKK1 DNM2 DPYSL2 EWSR1 FIRRM FSCN1 HDAC2 HDGF HDLBP HSPA14 IFI16 JMJD4 KIF20A KIF23 KNL1 KPNA4 LIMK1 LIN9 MAP1B MCM10 MCM3 MEF2A NARF NF2 NFAT5 NFIB NPR3 PFN2 PLAGL1 PRR11 PTDSS1 RAB23 RAD51AP1 RNF24 RPS6KA3 SACS SCAF4 SETX SGCE SH3KBP1 SINHCAF SMARCA2 SNN SOS1 SUV39H2 TCF7L2 TMEFF1 TMOD1 TMSB10 TPX2 TRIB2 TRIM59 UCHL1 ZNF334

Column: bcr3403-S15.XLS-Sheet1-Common_elements_in_Brca1_and_UNC
Genes (100): ABLIM3 ACTC1 ADAM12 ADAMTSL1 ADGRA2 AGTR2 ANGPTL1 APLNR ASB4 AXIN2 B3GALT1 BCL6B C1QTNF7 C5AR1 CACNG8 CBLN4 CD248 CD93 CDH5 CLDN5 CNRIP1 CUX2 EBF3 EDNRA EFNB2 EPHA3 F13A1 FGF18 FLRT2 FLT4 FNDC5 FOXP2 GABRA4 GAP43 GDF10 GPR88 HECW2 HOXA10 HOXB5 HOXD8 HOXD9 HPGD HSPA12B IGF2 KCNA5 KCND2 KCNJ8 KERA KIF26A KIF26B KLHL4 LAMA4 LDB2 LEF1 LHX9 LIN7A LPAR4 LRRC17 LYVE1 MAB21L1 MEGF10 MEIS2 MEOX2 MEST MGAT3 MYCT1 NFIA NID2 NR2F1 OGN OLFML1 OSR2 PCDH10 PCDH12 PCDH19 PDE7B PDGFRB PELI2 PF4 PRND PROKR1 PRRX1 RAPGEF3 RHOBTB1 RUNX1T1 SEMA5A SGCD SLC4A1 SMOC2 SNCA TBC1D15 TBX15 TBX4 TEK TLL1 TMEFF2 TMOD2 TNNT1 ZC3H13 ZFHX3

Column: bcr3403-S15.XLS-Sheet1-Common_elements_in_Nat_and_NKI
Genes (7): AKT2 DNM1L PGM2L1 PJA1 SYNCRIP TAF2 ZNF618

Column: bcr3403-S15.XLS-Sheet1-Common_elements_in_Brca1_UNC_and_NKI
Genes (11): ADAM19 CDON CTNNA2 EBF1 ENAH FGF7 GJC1 GLIPR2 PDGFRA TGFBI ZEB2

Column: bcr3403-S17.XLS-Fold_change_for_PgR_status-Gene_symbol; bcr3403-S17.XLS-Fold_change_for_HER2_status-Gene_symbol
Caption: twofold or greater in ER- breast cancers across datasets (Figure 4A, B; Additional file **17**)  Additional file 17Fold-change expression levels of core network components activated across independent tumor datasets. The average in ER- versus ER+ breast cancers; PR- versus PR+ breast cancers; and HER2- versus HER+ breast cancers, including associated P values  Click here for file
Genes (24): ADD1 ASPM AURKA B3GNT5 B4GALT1 BCL11A BECN1 BRCA1 BRCA2 CAMKK2 HDAC1 KAT5 NR2F2 PIK3C3 PIK3R1 PLK1 PTDSS1 RPS27A SOX11 TPX2 TUBA4A TUT1 UBE2I UCHL1

Column: bcr3403-S2.XLS-MBE_epithelial_10fold_ups_expre-Human_Symbol
Caption: embryonic mammary signature based on expression profiles of genes found highly expressed within midgestation (E1**2**)  Additional file 2Embryonic mammary epithelial signature and functional annotation clustering. Table of embryonic mammary epithelial signature based on the expression profiles of genes found highly expressed (10-fold or greater) within mammary bud epithelial cells when compared with postnatal mammary epithelial cells and functional annotation clustering of the embryonic mammary epithelial gene signature. Genes shared by this signature and the "uniquely fetal mammary stem cell" signature defined by Spike et al. [30] are indicated  Click here for file
Genes (627): AAGAB ABCA1 ABCB7 ABCF2 ABHD13 ACD ACER2 ACP1 ACVR2B ACYP1 ADAMTSL1 ADD1 ADH1C ADPRH AGPS AGRN AHCYL1 ALG11 AMMECR1 AMOT ANKHD1 ANKRD49 ANKRD6 ANP32A APBB2 APC APCDD1 APPL1 AQR ARAP3 ARF6 ARFGEF1 ARHGAP12 ARHGAP29 ARHGEF11 ARID4B ARID5B ARNT ASB7 ASCC3 ASPM ASPNAT ASTN2 ASXL1 ASXL2 ATIC ATL3 ATP5F1A ATRX AXIN2 B3GNT5 B4GALT5 BAALC BAK1 BAZ1B BAZ2A BCL11A BCL11B BCL2 BCLAF1 BLTP3A BMP4 BNC2 BPTF BRCA1 BRCC3 BRD4 BRWD3 C1orf54 CACNA1B CALB1 CAPRIN1 CBX2 CBX5 CCDC171 CCDC28B CCDC3 CCDC43 CCND2 CCNY CCT4 CD247 CD2AP CD2BP2 CD83 CDC23 CDC25C CDCA2 CDH13 CDH6 CDKN1B CDKN1C CDV3 CENPE CENPF CEP68 CEP70 CEP97 CERS6 CFAP97 CHD6 CHD8 CHLSN CHST11 CHST2 CLASP2 CLIP1 CLSTN2 COL26A1 COL2A1 COPRS CORO1C COX15 CPA2 CPD CPZ CREBBP CRKL CRTAC1 CSNK2A1 CTDSP2 CUL5 CUX2 CWF19L1 CYRIA DAB1 DACH1 DACH2 DDX17 DDX3Y DGCR8 DHX38 DISP1 DKK4 DNAAF10 DNAJC24 DNM1L DNM2 DNMT3A DOC2A DPYSL2 DROSHA DZIP3 ECPAS EDRF1 EFNB2 EID1 EIF2S1 EIF3A EIF4EBP2 EIF4G1 ELAVL2 ELK3 EMX2 ENAH EPHA3 EPHA4 ERCC6L ERI2 ESCO1 ETNK1 ETV1 EWSR1 EXTL3 FAM135A FAM193A FANCG FANCI FBXL3 FGF17 FHIP2B FIRRM FKBP15 FKBP3 FLRT2 FMR1 FOXO3 FRAS1 FSCN1 FTO FZD3 FZD6 GALNT7 GART GBF1 GCC2 GEMIN5 GGTA1 GID4 GJA3 GLB1L2 GLRX3 GMFB GNAI1 GNG2 GOLGA1 GOLM2 GOLPH3L GPATCH4 GPC2 GPC3 GPR63 GRB10 GREM1 GRHL3 GSPT1 GTF2I GTF3C1 GTF3C4 H1-4 H2AC25 H2BC21 H3C1 H3C4 HADH HBA2 HDGF HDLBP HERC2 HIBCH HIF1A HIF3A HIGD1A HLTF HMGA2 HMGB1 HNRNPAB HNRNPC HNRNPR HOMEZ HOXA9 HOXB5 HOXC10 HOXC4 HOXC5 HOXC8 HOXD9 HPGDS HSPA12B HSPA14 IFT70A IGF1R IGF2 IGF2BP1 IGF2BP2 IGF2BP3 IGFBP5 IGSF10 IKZF2 IL6ST ILRUN INSR INSYN2B INTS5 INTS8 IRAK4 IRF2BP2 IRS4 IRX6 JMJD4 JMY KAT6A KBTBD11 KCNIP1 KDM2A KDM5C KDM5D KIAA0586 KIDINS220 KIF11 KIF13A KIF20A KIF20B KIF22 KIF23 KIF2A KIFAP3 KLHL24 KNOP1 KPNA4 LAMC1 LBH LEF1 LGI2 LIMK1 LIN7A LIN9 LNPEP LPAR1 LPAR4 LYPD6 LYPD6B MAGED2 MAP1B MAP2K7 MAP3K20 MAPK6 MASP2 MCM3 MCM9 MCOLN3 MED12L MED13 MEF2A MEGF6 MEIS2 MEST METTL4 MIA3 MINAR2 MLEC MLLT3 MMAB MMP11 MMP16 MOB1A MOB1B MPPED2 MRPS2 MSI2 MVB12B MYCL MYDGF MYEF2 N4BP2 NARF NASP NDNF NDUFAF2 NEBL NECTIN3 NEDD4 NEGR1 NEK1 NF2 NFAT5 NFATC4 NFIA NFYA NGFR NHSL2 NKAIN2 NKRF NKTR NLK NNAT NOL9 NOPCHAP1 NPNT NR2F2 NRG3 NRK NTM NUP188 NYNRIN OBI1 OLFM1 ORC3 PA2G4 PABPC4L PAGR1 PBX2 PCDH7 PCDH8 PCDH9 PCDHB11 PCDHB13 PCDHB15 PCMTD1 PEG10 PEG3 PELI2 PEX19 PFN2 PGM2L1 PHACTR3 PHF14 PHF2 PHF3 PHF6 PHF8 PHYKPL PIGB PIK3C2A PKDCC PLAG1 PLAGL1 PLCB4 PLEKHA5 PLXNA2 PNN POLR2A POLR3B POLR3G POLR3K PPHLN1 PPP1R3B PPP1R9A PPP3R1 PRDX2 PRICKLE3 PRKAA2 PRKACB PRKAR2A PROX1 PRPF6 PRRC2A PRRC2C PRRX1 PSMD11 PTAR1 PTDSS1 PTK2 PTPN13 PTPRD PTPRO R3HDM1 RAB11FIP2 RAB23 RAB31 RAB8B RABGAP1 RAMP2 RAPGEF6 RAPGEFL1 RARRES2 RASA1 RBM12 RBM12B RBM5 RBSN RELCH REST RFESD RGMB RHOBTB3 RIMKLB RIPPLY3 RLF RLIM RNF157 RNF168 RNF20 RO60 RPRD2 RPS6KA3 RPUSD2 RTN4RL1 RUFY2 S100PBP S1PR5 SALL1 SALL2 SART3 SBK1 SCAF11 SCAF4 SCAI SCAPER SCD SCN4B SDCCAG8 SDHAF3 SEC24B SELENOW SEMA3A SEMA3D SEMA6A SERF2 SETD5 SETDB1 SETX SF3A3 SF3B2 SF3B5 SFXN2 SGCE SH3KBP1 SINHCAF SIRAL1 SKIDA1 SKP2 SLC16A13 SLC2A3 SLC39A6 SLC7A2 SLITRK6 SLK SLMAP SLX4IP SMAD5 SMARCC1 SMARCD2 SMC1A SMC2 SMC4 SMG1 SMG6 SMOC2 SMURF2 SNN SNURF SOS1 SOX11 SOX12 SPIN2A SRP54 SSTR2 ST6GALNAC3 ST8SIA4 STMN1 SUPT16H SUPT20H SUV39H2 SVOPL SYNCRIP TAF1 TAF15 TAF2 TAF7 TBC1D14 TBC1D15 TBL1XR1 TCERG1 TCF7L2 TEAD1 TEX9 TFRC TGFBR1 TGS1 THOC1 THRAP3 THSD7B TIAL1 TLK1 TMEFF1 TMEM132C TMEM167A TMEM178A TMEM33 TMEM38A TMOD1 TMSB10 TMTC3 TMX4 TNFRSF19 TNKS TNKS2 TOP2B TP63 TPX2 TRHDE TRIB2 TRIM32 TRIM44 TRIM59 TRIO TRIP12 TRIP13 TRPM7 TRUB2 TSHZ3 TTC21B TTC3 TTC9C TUG1 TULP4 UBE3A UBFD1 UBQLN2 UBTF UCHL1 UHMK1 UNG USP11 USP29 USP7 USP9X UTRN VCAN VPS13B VPS53 VSNL1 WBP11 WDR33 WNT10B WNT3 WNT6 WNT7A XIAP XPR1 XRCC3 ZBED3 ZBTB33 ZC3H13 ZDHHC15 ZFHX3 ZFP62 ZFP64 ZFX ZIK1 ZKSCAN1 ZKSCAN8 ZMIZ1 ZNF14 ZNF146 ZNF157 ZNF251 ZNF260 ZNF292 ZNF354C ZNF358 ZNF398 ZNF451 ZNF48 ZNF518B ZNF558 ZNF606 ZNF618 ZNF644 ZNF763 ZNF770 ZNF775 ZNF799 ZNF800 ZNF878 ZSCAN21
